Paper: PMC12597849
Source: Rummagene, which extracts columns of genes from supplementary tables. Genes are given as human symbols even where the study used another organism, and not in the table's order.

Column: 10875_2025_1946_MOESM10_ESM.docx-0-Marker
Genes (13): CD14, CD27, CD28, CD33, CD38, CD4, CD69, CD86, CD8A, ENTPD1, IFNGR1, IL7R, PTPRC
